Paper: PMC4671726
Gene lists read by software from the paper's tables and supplementary files (Rummagene). Names were converted to human gene symbols, whatever the organism studied; row order is not kept.

Column: pone.0144158.s004.xlsx-Folha1-Gene_symbol
Caption: other 173 vertebrate gene promoters suggesting co-regulation by the same transcription factors as clock/npas2/arntl1-kiss/kissr-gnrh2 (**S3 Table**)  Circadian clock-gnrh2 and kiss/kissr gene network partners.(XLSX)  Click here for additional data file
Genes (143): ADH4, AGGF1, AHRR, ALDH1A1, ALDH1A2, AMELY, AQP9, AR, ASAH2, ASCL1, ASIP, C4BPA, CA3, CASP4, CAST, CAV1, CCKBR, CCL5, CCND1, CCNI, CCNT1, CD36, CD44, CDC7, CDKN3, CEACAM1, CEBPB, CFTR, CGA, CHPT1, CLCN5, CLOCK, COMMD1, CTNNB1, CUZD1, DLK1, DMP1, DMRT1, DNAL4, DNMT1, DSPP, EGF, EIF4E, EPM2A, EREG, FABP4, FBF1, FER, FKBP4, FMO1, FSHR, FUT2, G6PC2, GALR1, GATA6, GCGR, GFPT2, GHR, GJA5, GLS, GMEB2, GRM2, GYG1, HFE, IL4R, IL6R, KCNJ13, KDM5C, KISS1, KLF5, KRT6B, LEP, LIPA, LST1, LTF, MAT1A, METAP2, MID1, MIER1, MLYCD, MMP7, MSTN, MT-CO2, MYC, NDP, NFIL3, NFKBIA, NHLH1, NR5A2, NSD1, NUDT1, ODF1, OMD, OPTN, OSR2, OXT, OXTR, PAH, PDK4, PER2, PFKM, PHEX, PHGDH, PIAS2, PLAU, PLK4, PLN, PLOD2, PMP22, PNN, POU2AF1, PPARGC1A, PPP1R12A, PRDX1, PRDX2, PRND, PROC, PROK2, PTHLH, PTPRO, REG3G, RUNX2, SCG2, SFTPD, SGCG, SLC13A1, SLC18A3, SLC34A1, SLC5A5, SNRPN, SPP1, SRY, SST, SULT1E1, TAP2, TCHH, TIMP4, TLR2, TLR3, TMSB4X, TNFRSF11B, TRA, TSG101

Column: pone.0144158.s005.xlsx-acc_numbers-Gene_symbol
Caption: set of 157 gene promoters were identified that shared the same frameworks as clock/npas2/arntl1-kiss/kissr (**S4 Table**)  Circadian clock-kiss/kissr gene network partners.(XLSX)  Click here for additional data file
Genes (88): ABCG1, ADGRE1, ANGPT2, APC, AQP4, ATP4A, ATP4B, B4GALT1, BCL10, BMAL2, BMP4, CA2, CCL7, CCR5, CCR7, CD163, CD36, CDH2, CDKN2A, CELA1, CLOCK, CR2, CREB1, CXCR4, CYP1A1, DPYD, DST, EIF4G2, ENPP2, ESR2, FABP4, FBLN2, FGFR2, FGL2, FKBP5, FOS, FOXD4, GADD45A, HMGA2, HNF1A, HOXB6, HP, HSD11B1, IFT172, IGFBP1, IL12RB2, IL18, IL1B, IL2, ING2, IPO7, ISG15, ITGA2, KDR, KISS1, LAMA1, LMO2, MC2R, MSX2, NKRF, NOD1, NOS2, NR3C2, OPTN, OXT, PCDH11X, PHEX, PRKAR2A, PRLR, RAD17, RECK, RUNX1T1, RYR1, SELE, SERPINA6, SERPINB7, SERPINB9, SIGMAR1, SLC4A2, SOX13, SPARC, SURF6, TBXAS1, TFPI2, TNFSF10, TNFSF15, TNR, ZP2
